Source: Rummagene, which extracts columns of genes from supplementary tables. Genes are given as human symbols even where the study used another organism, and not in the table's order.

Genes (793): PGLYRP2, TTPAL, STIMATE-MUSTN1, AASS, ACADS, FUOM, CYP4F11, QPRT, ADHFE1, ACADM, MAGIX, CYP2C9, ACADL, GLTPD2, ARG1, KLC4, ACOT4, SLC35C1, ACAT1, CYP2B6, SERPINA11, TACO1, CYP8B1, FTCD, FOXA2, ESPN, FBP1, SGK2, BPHL, FYB2, CYP7A1, FGGY, APCS, GCLC, UROC1, SLC25A1, AGXT, BDH1, CLU, ABHD6, KYNU, PYGL, CHI3L1, F7, ACAD11, GBP7, AGMO, TMEM176B, AGT, PXDC1, SLC5A6, GOLT1A, EPHX2, SDC1, ZGPAT, GGCX, GRTP1, C9, RDH16, MT1G, HABP2, SLC46A3, SLC2A2, PON1, HSD3B7, SLC47A1, MOCOS, AK4, MSMO1, CA5A, SLC25A42, RNASE4, RAB26, ITIH4, PROC, MAOB, FAM20A, TPMT, SMIM14, BCL2L10, ADH1B, DDT, CYP3A43, ACKR2, CDA, C1RL, ABCA6, MGST1, GCHFR, MAN1A1, SHROOM1, ACBD4, ADRA1A, LIME1, OAF, SEC14L3, CYP3A7-CYP3A51P, CISD2, CYP26A1, APOL1, TSKU, ANGPTL3, GNPNAT1, GALT, TFR2, LACTB2, ELOVL2, HPD, TKFC, C8G, SNX10, APOA5, CYP3A5, FMO3, HMGCR, CFH, CYP4V2, C3, ADGRG6, INSIG1, ACOX2, PCBD1, EVA1A, HPR, POR, PHYH, IGFBP1, SLC67A1, HP, P2RX3, ITIH2, ITPR2, PRAMEF33, C6, PIK3AP1, SLC16A13, PRAMEF10, ALDH1A1, MSRA, ABCB11, MCRIP2, EPO, TSLP, FMO5, SLC38A4, GYS2, CYP2J2, CES3, ELFN1, CYP3A4, APOC3, PTGR1, ONECUT2, ANGPTL6, PDF, ADH1A, ORM2, ABCC2, SLC66A2, ETFB, LCAT, SLC22A9, AKR1C4, ALAD, HSD17B3, LPIN2, ORM1, IDNK, CEBPA, CDO1, H6PD, KLF15, RFPL4A, SLC22A25, SLC13A5, CYP27A1, DHRS3, ARSL, LMNTD2, HS3ST3B1, GC, HSD17B7, SERPINA1, MT1X, PLG, UGT2B4, SEC14L4, TMPRSS9, ACSM5, CHRNA4, DYNLT5, OIT3, HAMP, PON3, GLYATL3, CCDC198, SNTB1, GSDMB, HSD17B4, ACOT13, PDE11A, DHODH, FTL, FST, RBKS, APOA1, ECHDC2, GCLM, TTPA, AKR1D1, INHBC, CP, OXER1, SLC35D1, PGRMC1, CPN2, AMDHD1, PANK1, ADK, C8B, NIPSNAP1, ADAMTSL2, PPP1R3G, CCL16, MMAB, PLIN5, SPRN, C2, ACOT12, MAT1A, ARMC6, AIG1, GAS2, ATF5, CYP51A1, RCL1, CYP2A6, NSUN6, CYP2C19, DHCR7, SOWAHB, A1CF, FAHD2A, AFM, GJB1, MVK, CYP4F2, ETNPPL, SOD1, STBD1, TNFSF11, FBXO17, CHRD, SULT1E1, BCKDHB, SDS, ALDH1B1, PI4K2B, SRD5A1, ACOX1, SHMT1, C4A, COL26A1, MMACHC, GCKR, MMAA, SAA1, GCDH, CPEB3, MPST, FGB, MTARC1, PNPO, ST20-MTHFS, APOF, ACO1, PRSS53, SDSL, ACAT2, EFNA1, MCCC2, RTKN, AMT, PEBP1, ALDH7A1, TMEM220, CRP, ART4, NR1I3, SLCO1B3, TMEM53, PTP4A1, LRP5, ERLIN1, STEAP3, SULT1A1, OR2V1, UGT2B10, C3orf85, FDPS, SLC25A15, LRG1, NEU4, SLC6A1, HPN, ABAT, TLCD4, FRRS1, MGAT4B, SPINK14, SPP2, CAT, PPP2R1B, ECI2, INHBE, EFNA2, EPHX1, GLT1D1, RTP3, APMAP, SIGMAR1, PKD1L3, F11, ENTPD8, SDC4, SAA2-SAA4, NAPRT, GAMT, TMEM176A, IL32, LBP, SERPINF2, HMGCL, PCSK9, CCNP, SLC31A1, CD302, C1orf226, ACSS3, CES2, MGST2, TDO2, SLC10A1, RAB17, MBL2, PCK1, EPB41L4B, GREM2, TTC38, OCEL1, ABCB4, SLC30A1, OSGIN1, PECR, CFHR4, UGT1A4, SLC9B2, GLDC, CD14, CLEC4G, HPS5, DNAJC25, PROX1, TRPV1, ERRFI1, GSTA1, SORD, DECR1, SLC2A4RG, IL27, F12, NLRP11, FZD5, PPARGC1A, GSTM1, PC, AMBP, LOC128125822, MBNL3, SLC26A1, SERPIND1, SLC25A20, AFMID, TAT, PCYT2, PALM3, CYP1A1, IL17RB, CHDH, APOC1, DDTL, DERA, AQP9, C4BPA, NR2F6, CTXND1, GSTO1, GGT1, RAPH1, GPX2, ACADSB, CYP2A7, AMACR, SLC16A2, SERPINC1, ACOT2, GDA, CIAO2A, MGMT, CBS, RNF128, ECHDC3, ASB13, LECT2, CXCL2, ABLIM3, MT2A, CYP2E1, GHR, HSD11B1, PROSER2, TMEM37, PCCB, C1R, NUDT7, ALB, MET, NIT2, UPB1, MT1B, POLD4, CYB5A, PGCKA1, ST3GAL6, ADH4, CYP2A13, CRHBP, TCAIM, GLS2, COLEC10, APOA2, LPA, SLC25A25, COL18A1, CCDC152, TMEM82, SAT2, RUNDC3B, CIDEB, ORMDL3, OGDHL, SCP2, CFHR1, SEC16B, FH, DECR2, CYP1A2, ALAS1, CRYL1, ADGRA3, GMNC, CYP2D6, RORC, REEP6, ADH6, AFP, PEX11G, NPBWR1, MSRB1, SLC25A13, GLUD1, SLC39A14, CACFD1, VKORC1, HYAL1, TRIB3, SLC27A5, F10, ABHD15, STARD10, MT1A, CERS2, HMGCS2, BCO2, TMEM97, SULT2A1, SMOC1, DUSP10, APOC2, COLEC11, FURIN, MIA2, IGSF9, SERPING1, SLC17A9, ASCL1, ABCC9, APOM, LEPR, LY6E, GGH, SYT7, GLYCTK, SERPINA10, TBX15, ASL, CMBL, SLC30A10, A1BG, ADI1, AGPAT2, AHSG, HNMT, BAAT, GPHN, TIGD2, PKLR, HCN3, FAM47E-STBD1, TMEM86B, DNAJC12, ETFDH, SDC2, C1S, RND1, ALDH2, RBP4, C8A, MT1F, KLKB1, CLDN1, LRRC28, CFHR5, TFPI, RDH5, GCH1, MT1E, LDHD, AR, SLC45A2, TTC36, SALL1, ASPDH, DHCR24, MYO1B, TST, PSAT1, ABCD3, GRB14, CTPS1, SLC10A5, H4C11, CPB2, ACOT1, BTD, SELENOO, KCNN2, PXMP2, SFXN1, PLGLB1, FAH, SLC41A2, SEC14L2, GDF2, MTHFS, ISOC2, APOL6, CYP39A1, HNF4A, DMRTA1, MT1H, PPP1R3B, ACOT6, SLCO1B1, MST1, THRSP, IL1RAP, SHFL, SUCLG2, OR4K17, ALDH3A2, SAA4, CYP2C18, CYP4A22, MPDZ, RTL4, VTN, FN1, SLITRK3, PROZ, DNAJC22, PNPLA3, CYP2C8, SLC43A3, NUDT6, SEPSECS, NPW, IGFALS, NADK2, MLXIPL, FAM149A, CYP3A7, CES1, AKR7A3, CISH, C5, MARCO, RARRES2, ARID3C, PLIN2, FANCC, CFHR3, HHEX, BCL3, RHOD, DCPS, SPRYD4, KNG1, PAQR9, CLYBL, GLYATL1, HGFAC, FAM9B, PTMS, EBPL, SERPINA4, FGFR4, SERINC2, SLC2A9, GPLD1, LRRC3, PLGLB2, AADAT, IL6R, HRG, CPS1, FGF21, MASP1, SLC22A7, ABCC3, SLC7A2, PZP, LEAP2, ASPG, TTC39C, SC5D, AKR1C1, AADAC, ANGPTL4, FGG, SAA2, HSD17B6, TMT1B, SUGCT, FGL1, LIPC, AZGP1, C1orf53, PHAF1, CYP4F12, AKR1C2, ECHS1, SDF2L1, ACSL1, SERPINA5, UGT1A8, NR0B2, HPX, MTHFD1, IQGAP2, GPRC5C, ITIH1, ATP11C, CHAD, ALDH5A1, GSTZ1, IGFLR1, SERPINA7, HSD17B11, ALDH4A1, RTN4R, F13B, ASGR2, DHRS1, SLC37A4, SEMA4G, CRYZ, ANG, AGTR1, GBP1, MTARC2, SLC17A2, HOGA1, KDM8, APOH, MFSD2A, MMUT, APOC4, DNMT3L, CRLS1, THPO, HSD17B13, C4BPB, NR1H4, PCTP, SLC27A2, RCAN1, UGP2, SHMT2, TMPRSS6, SEPHS2, RAB43, ACAA2, MASP2, ELOVL6, SCLY, WDR72, ETFA, FNDC4, HAO1, SLC25A47, ITIH3, GPT, RPRD1B, DHRS4L2, SCD, PEMT, FGA, SLC25A10, SERPINA6, HEPN1, FETUB, F9, EBP, F2, VWCE, TP53INP1, SLCO2B1, HMGCS1, TMBIM6, GALK1, ATOH7, ACSM3, P4HB, COBLL1, MAMDC4, THNSL1, ACSL5, CD4, ENTPD5, SLC22A1, ADAMTS13, AQP11, HAAO, SMLR1, IRF7, IDH1, PLA2G12B, CLEC1B, ALDH1L1, ANGPTL8, TMT1A, TIPE1, RBP5, GRHPR, GADD45G, CFB, SHH, HYOU1, XYLB, GRAMD4, CPN1, SHBG, BCHE, NNMT, DHTKD1, DCXR, FCN2, CFHR2, DPYD, HLF, MT1M, GPAM, ABCC6, TRIM10, PDIA5, CPT2, SLC22A10, LSR, ASGR1, GK, CFI, UGDH
Column: 41467_2024_50725_MOESM14_ESM.xlsx-Liver-Liver-specific

Genes (1990): PROKR2, CCNJL, GPR158, DNAJB2, SHC4, ECE2, SHF, FEZ1, PIP4K2A, APC2, KCTD17, SV2A, CNTNAP3C, RXFP1, SLC35F3, IL5, SYT3, ILDR2, SNTG1, HS3ST2, TMEM158, ARHGDIG, ZIC1, B3GAT1, KCNJ6, GABRG2, TRIL, KLHL4, PRAG1, HTR2A, SAMD14, CNTN5, B4GALNT1, GHSR, OR1M1, SSTR3, PPP1R16B, NPAS3, SCN2A, GNAZ, DPF1, DIP2B, WASF1, FANCB, RNF144A, CACNA1I, OR1A1, LY6L, SHISAL2A, SNX22, OR2AT4, C20orf204, FSTL4, SLITRK2, BSN, GAB1, CMTM4, PWWP4, MEGF11, ABCD2, H4C16, APLP1, FMN2, FAM180B, ADD2, ST18, TTYH1, MROH9, HES6, LHX9, TSPAN7, FAM163B, SMOC1, SYT13, NECAB2, HYDIN, ONECUT2, BARHL1, ZNF730, MAS1, JPH4, KIAA1755, LRRC55, OR1I1, RASSF2, DNM1, THY1, NXPH4, SRGAP2B, DMRTC1, CAMK2N1, MTNR1A, HTR6, ATP8A1, RPRML, ABCA2, NOS1AP, LHX8, CSAG1, CECR2, FBXL15, NRG3, PRKCB, TET1, SLC44A1, CNPY1, UTS2R, ZNF831, UNC79, PHYHIPL, MICAL2, CAMK2A, MDGA1, FAM131C, NIPA1, PGBD5, CHRM5, ZSCAN1, SOX11, OR2J2, CARMIL2, GLCE, PIK3C2B, SLAIN1, SHC3, LSAMP, RASD2, KCNC3, CRYAB, ZIM2, CNTF, DYNC1LI2, SHOX2, LPAR4, IRS4, MAP7, FUT8, POU6F2, CRYBA2, TMEM163, UNC13C, CDH9, JPH3, OR14L1, FMNL2, SHISA4, LINGO3, TUBB2A, ADGB, PCDH8, ANKRD24, MMP16, TMC7, LOC728392, INSYN2B, GABRB3, TMEM132D, ASPHD2, OPN4, CFAP97D2, TMEM271, FGF13, SPRN, RAB39A, GPR88, YWHAG, SEZ6L, LINGO1, UCMA, DIRAS1, H3C13, GABRD, NDRG1, TGFA, NMNAT3, B3GALT1, ATL1, DISP2, KCNT1, TPPP, TUB, REEP1, GP1BB, CTNNA2, NAP1L5, CNTFR, SEZ6L2, CBX6, PLXNA4, TCFL5, ZNF648, MAGEC3, SP9, PLSCR5, DGKG, PGAP1, DOK6, DLGAP2, SLC36A1, PCP4, KCNIP2, RUNDC3A, B3GAT2, ANKRD63, SLC48A1, ZNF385C, NRG1, OR9A2, LRFN5, ENTPD3, ADCYAP1R1, CALHM1, LRRC74B, PHLPP1, MEIS3, PTPRD, NTN3, MAP7D2, ZNF66, SORT1, ACAN, NINJ2, KCNMB4, SUSD4, TCF7L2, BMP8B, VSTM2B, H2AC8, LOC128031836, MICU3, ENC1, STX1B, RIT2, RAB40B, SLC6A3, ESYT3, ZSCAN10, RAP1GDS1, PRDM9, PAX6, TYRO3, ANKRD20A1, PRRG1, CRYM, CLMN, SCN3A, FBXL18, RTN3, FRYL, LOC128092246, RXRG, FOXN2, MSANTD1, PEG10, APBA2, GJA9, CRTAC1, CNTNAP1, CNNM1, POU3F4, MVB12B, TMEM132B, IL17RB, GALR1, PCDHA12, NFASC, BDNF, PPIAL4H, TPRN, ADAM23, OLR1, CNDP1, LHX5, TRAPPC3L, NIPAL3, CHST1, PCDHGA6, CRTAM, SLC47A2, TMEFF2, IGIP, EPHA5, ATP5MGL, SCD, CLVS2, GDAP1, EGR3, SLITRK3, NPY4R, OR2M3, RNF103-CHMP3, IGSF21, TMEM151B, CCP110, ANKRD6, SGTB, PCDHAC2, SRGAP2, PAQR4, PLEKHH1, KLF16, DOCK9, RNF152, C6orf118, GFOD1, HSPE1, NPSR1, TAS2R39, TENM4, MGAT3, SLC2A6, EVI2A, CAPRIN2, DKK4, LOC102723996, NRDE2, GNG8, KHDC1, LOC128125817, ZCRB1, PTPRZ1, ARGFX, H2BC3, SLC6A9, PLD4, MKRN3, FGF22, TMEFF1, VWA3A, PEX5L, GRIN3A, BHLHA9, SYN3, GPR151, LZTS3, CDH8, SRGAP2C, LOC128092250, FAM219A, ENPP6, PODXL2, PSD3, PNPLA5, SHOX, HPSE2, GNA12, ADAM22, PCSK2, PNMA8A, IFNA2, GPR45, CT45A5, MCF2L, CHODL, SLC6A1, WSCD2, RIPPLY2, DRAXIN, NHLH1, SKOR2, KLHL1, NFIA, GRIN1, HOXC5, CACNA1E, SLC22A23, NEXMIF, NBPF4, RGS17, ARHGEF4, HMX3, CRYGS, GRIA2, NPIPA1, PTCHD1, TBC1D31, CRACD, HTR5A, SCRN1, STOX1, MINDY4B, CYP46A1, VXN, KCTD16, TRPC3, C10orf105, NCAN, P2RY12, ALG1L2, FAM131B, PLP1, RALYL, TMEM121B, CELF4, ZNF385A, PLCB4, HPCA, CDKL2, METRN, MAST3, RFX3, IGDCC4, SLC22A15, XKR4, GHRH, KCNH8, WNT6, REPS2, BTBD3, KCNC4, PTH2, SMIM39, DCAF12L2, STMN1, TCEAL2, AGBL4, KLRC3, NEFL, PDE1B, RHEBL1, RAB11FIP4, SMIM10L3, CFC1, H2AC12, ZNF521, JAKMIP2, PLCXD3, PSPN, CDK5R1, GABRB1, EPHA10, SPECC1, SYNJ2, RBFOX3, TMEM229B, RIMBP2, SEMA5A, PCDHA11, ANKFN1, RTL9, NTRK2, TMEM63C, CAMKK2, PURG, SLC24A2, GLRB, AFF2, NELL2, GRK4, ADRA1D, SPINK14, B3GNT4, PACS2, NAP1L3, FGF3, ARHGEF33, ANKRD40, TMOD2, RPH3A, DACH2, CIT, MGA, TUBA1A, SMIM43, TFAP2D, CHN2, DOC2A, SCART1, CADPS, NLGN1, CHRNA4, FAM171A2, CLIP2, NSG1, FXYD7, CA8, ELMO1, SAPCD2, KCNQ2, RASGEF1A, NMNAT2, ACOT6, TARS3, RAB6B, HS3ST5, CCNP, KCNAB1, CACNB3, RNF182, CHL1, POU5F2, NANOG, C8orf34, ST8SIA3, SORL1, ERC2, FOXB1, CPE, FAM234B, CACNA1G, CAMKV, PDZD4, GLP1R, ABTB2, TPH2, DPYSL2, SYN1, ERBB4, IRGM, PPP2R2B, ADORA3, CADM3, SMIM10L2B, B3GALT2, NTM, BEX5, SSX7, USP17L20, MAPK8IP1, LGI3, LRFN1, GPR22, GRM1, ZNF534, WDFY3, TMEM144, PTK2B, OTP, ZDHHC20, FERD3L, LOC128092253, NRGN, GRIA3, GPR150, STRIP2, PPFIA3, MAP3K9, TCP11L2, GABRA5, TRPC5, LRRC4C, CPAMD8, AMER2, NOG, HTR1A, APBA1, CACNG8, COL10A1, DNAH6, GAL3ST1, DBNDD1, SIPA1L3, IL1RAPL1, REV3L, ENPP2, TAFA5, SLC17A6, UGT8, CLCN4, COL19A1, SIM1, SSTR1, TTYH2, SOX9, C1QL2, MAGEE1, PCBP3, TBR1, RAB3C, DMRTC1B, RAMACL, PDYN, PCDHA5, PLPPR5, NXPH3, ESRRG, EGR4, CDR2L, GPR19, TMEM151A, TMEM255A, PRR7, SLITRK4, B4GALNT4, CNP, SIPA1L2, CBLN2, ARX, HCRT, CNRIP1, MOG, SLC35D3, RASL10A, UNC5A, INPP5F, ADAMTS14, ALDOC, KCTD2, MAPK4, TNK2, GPR26, EML5, SYNDIG1L, UCN, MAGED4, CPNE9, MAP9, MOSPD2, RFFL, HAPLN2, SMARCD3, PIRT, RGS20, BEAN1, ABCB9, GPSM2, ACOT7, FGFR3, RFPL1, SCGN, HTR3B, LHPP, TLR9, CHN1, CYP7B1, OR52E4, GPR101, PRR5L, CSMD3, CA10, KCNQ3, NANOGP8, FOXD1, RFTN2, NCAM1, NKAIN3, EFHD1, UTS2, KIF25, GRM5, SCYGR1, DGKH, FAM81A, YWHAH, SYT6, DIPK1C, HIGD1C, AVP, CORO2B, CDH7, SDK2, CACNA2D3, OR10K1, CSRNP3, LYG2, H3C3, DNAH7, CNIH2, CMPK2, H2AC21, ADAMTS16, TMEM198, OTUD7A, PNOC, NBPF20, RYR3, TCOF1, EPHX4, ENOX1, KCND2, DGKZ, PEA15, MTMR7, SPTBN2, PCSK1, TVP23A, SALL3, RUFY4, NPAS4, CACNA1B, ARK2C, SLC7A5, ENTPD2, RGS16, SLC14A1, ANKRD34A, ZCCHC24, KCNV1, PSAT1, H1-1, SPRED3, PDXP, RSPO2, DCLK3, SKOR1, NKX6-2, H2AC4, VSTM2A, ELAPOR2, PAAF1, OPRD1, DNAJB1, GDI1, ATP13A2, SEPTIN7, HMGCLL1, SNTA1, BSCL2, NALCN, CNR1, BRINP1, RASGRP3, POU3F2, SNX30, SCN9A, MANEAL, ARAP2, CNTN2, DPF3, BCR, CTNNA3, KLHL2, CDK5, CALB2, TMCC3, RAB39B, DCLK1, SOX8, AKT3, APBB1, ROGDI, ZPLD1, UNC5D, SCN3B, KCNE5, RAB26, ETV1, PPFIA4, EN1, AGTPBP1, KISS1R, OR7A5, SEMA4D, MMP17, SYT11, AK5, RNF112, FAM181B, GRIN2A, SCN4B, PLCB1, AHSA1, SOX14, ADGRB2, ZNF469, MUSK, HSPA6, GJC2, FBXO41, IGSF9B, MYMK, ENKUR, TRIM2, DPYSL5, STPG2, CHST6, SLC7A11, NDUFAF8, KNCN, SLC35F4, GRIN2D, DNAH3, DMTN, USP17L15, ASRGL1, SMIM29, CRHR2, PTPN4, MMD2, PIEZO2, CTXN2, C2CD4D, USP54, ZIC5, NOVA1, MAP6D1, BRINP3, FAM133A, LANCL3, PLAAT3, AKAIN1, CBLN4, TRHDE, SYNJ1, GRIK2, EBF3, ZDHHC11B, ERAS, FKBP1B, WASF3, TMEM229A, RAB30, ANK2, ITPKB, PNMA6F, FOXG1, PRRG3, TAGLN3, ELFN1, DOCK5, MAN2A1, ZNF460, DPYSL4, ETDC, ABAT, NELL1, NDST4, TMEM212, SOX3, ADGRL3, MYO16, PON2, VGF, LMX1B, SLC6A15, ARHGAP21, HS3ST1, ZBTB18, NMUR2, ZNF705A, BEGAIN, REEP2, CHORDC1, ASIC1, ASCL1, LCTL, RNFT2, MAP3K10, XKR6, BICD1, BEX1, GPR27, PLCL1, CABP1, RAPGEF6, KCNA1, RXFP4, SYT16, STMN4, NXPH2, ZDHHC22, CHADL, SIAH3, OLIG2, USP17L11, VAX1, CRH, SLITRK1, CFAP47, GRIK5, GABRA2, SLC18A3, SYT7, MRAS, BCAS1, PHACTR1, LCNL1, SLC6A2, LGR5, UMODL1, STH, RUNX1T1, IGLON5, ADGRD2, CACNG2, OXT, ADARB2, SEMA6A, PLPP4, ATP10A, HAPSTR2, FGFR2, INSYN2A, RTP5, OR5A2, BLACAT1, TULP4, DOC2B, IDS, OR2T12, KANK4, BMPR1B, ST8SIA1, GMFB, ST6GALNAC3, HAPLN4, GRM7, CNTNAP4, HRK, KCND3, DRC11, C12orf76, ARHGAP22, NRXN1, ATAD3C, GPR149, OGFRL1, NSG2, SSTR2, RELN, SORCS2, ZFHX4, NYAP2, PCDH11Y, TREML1, ASPDH, SORCS3, RNF208, TMEM235, PRPH, SPINK9, VWA5B1, NAP1L2, GLRA1, H3C14, C14orf132, CATSPER2, CPEB1, PTPN20, ZBTB8B, HIGD1B, GDF11, SLC10A4, HPCAL1, TBPL2, NKX6-1, HEATR4, PTPRN2, CRMP1, CTTNBP2, INSM1, AUTS2, LMTK1, ZP2, H2AC6, RAB40AL, CSMD1, SCRT1, PXK, KLC1, MSH4, BMP7, NDP, ARPP19, BOK, TIAM1, TPH1, DNER, HSF4, PRDM12, CSMD2, ZNF483, MAGI2, CNTN3, CRACDL, PCDH17, ANKRD34C, DTX4, PPM1H, ADGRA1, GAGE10, GBX2, KHDRBS2, RSPO4, AKAP6, RTN4RL1, FAT3, GALNT16, NEUROD6, YPEL1, MFAP3L, SYNGR3, H2BW2, RGS14, KCNJ3, HRH3, CERCAM, AGPAT4, SLC25A22, HOXB5, KIF6, APC, NMB, HOXB8, OR2C3, MCTP1, FNTB, TTLL7, POLR2A, CALCR, VWA5B2, PTPRT, NTNG1, MPP2, TMEM278, ETNPPL, SFXN5, LASP1NB, PCDHGA12, RGS7BP, KIRREL3, MRPL41, HCN2, RASGRP1, H4C6, PRR18, DBNDD2, PPP1R9B, WNK1, SMIM17, PRKAR1B, TUBB3, RUNDC3B, C11orf87, BAG3, TCERG1L, PLEKHG3, ADORA2B, BCAN, FAM13C, ELAVL4, PCDHGC4, NDRG4, CKB, COL24A1, PNCK, ANKRD18A, STAC2, SPOCK3, SHISA3, PALM, ACBD7, FAM169A, NFE2L3, ATP2B2, FAM78B, KCNH1, FLT3, LOC128071545, TBCB, TLX3, OR6V1, NRXN2, CDK18, TMTC2, MPP3, PTGDR2, GPRIN1, LRRC8D, ENO4, LRRC63, FLRT1, CAMKK1, LLGL1, MACIR, LMTK3, PBOV1, NLGN3, GPR52, SPMIP1, FGF1, CRYBB2, MICAL3, PRLH, F2RL2, SULT4A1, MGAT5B, TRIM46, FN3K, NICOL1, RGS9, ZEB2, SCAMP5, ZNF382, GALNT15, TMEM169, ZNF423, ANKRD34B, KIAA1958, PSD, QDPR, OR6J1, PCDHGB2, METTL25, PCP4L1, SRCIN1, DGKB, ADORA1, PRKCZ, HCRTR1, GIT1, RASSF9, ACSL6, CDH22, OVOL3, CFAP54, H3C11, STMN3, PEDS1-UBE2V1, COL25A1, RAB37, DLGAP3, CBLN3, SCN1B, BRINP2, SLCO3A1, SYNDIG1, GSX2, SPOCK2, GPM6B, SLC26A5, PCDHGA11, SFMBT2, CPNE7, EFR3B, CACNA1D, PCDHGA8, PDE4B, SHANK3, KCNN1, NGFR, H2BC26, USP27X, USP31, PLEKHG5, SCARA3, SYT9, HIP1R, NOVA2, GNAL, SPRY3, H4C1, SEPTIN8, LOC128125818, KIF21A, TRIM62, ACVR1C, NALF1, PCDHGA9, DACT2, RAPGEF4, SCD5, PABPC1L2A, VAMP1, AGAP2, SLC25A23, BEND4, CADPS2, GFAP, OPRK1, ST8SIA2, TENM3, BHLHE22, PADI2, TNIK, CELSR2, NGRN, RNF175, KNDC1, H4C4, ATP1A3, C3orf70, RTN1, PTN, PRKCA, DOCK10, CLDN20, PCDH19, SALL1, LMO1, OR1D2, CBFA2T3, ITPKA, CDH18, RAB33A, FNDC7, KCNN3, OR1E2, P2RX7, PRSS51, KCNC2, CELF5, PCDH20, CRYBA1, TLCD3B, FBXL16, DBX2, MAGED4B, KIAA0513, TMEM275, PATJ, PAQR8, ARMH4, H4C14, OR4D9, MRGPRE, ZFYVE28, HSD11B1L, TMEM272, GLRA3, HOXD1, SNCG, CNGA3, KCNG2, MT1F, KCNC1, PRMT8, MYT1, ATRNL1, STON1-GTF2A1L, FKBP4, ATF7-NPFF, FEZF2, SOX2, DLGAP1, OTUD7B, CNTNAP5, OR2L2, VHLL, RNF228, PCDHA10, LRRC4, PDZD2, TUNAR, CHI3L1, OR2L5, DAB1, CKMT1B, GPR6, RTL1, H3C7, MMP24, C2orf66, TMEM132E, CCSAP, DCLK2, DYNC1I1, UNC5B, VSTM5, RESP18, RNF220, SLC25A48, SULT6B1, TAFA1, NPM2, SMOX, CNTN1, GABRQ, ADAMTS20, TMEM35A, LUZP2, H4C8, RELL1, MTCL3, GPRC5B, MOBP, C3orf49, EMID1, POU4F2, ZSWIM9, KCNG3, SRARP, GNAO1, C1QTNF9B, MAPK10, CDH19, KCNIP1, MTSS2, WNT1, INSYN1, TNFSF12-TNFSF13, DAAM2, FGF17, C4orf50, HABP4, SLC6A5, FADS6, ARHGAP44, RPS6KL1, HTR1E, CXXC4, CASKIN1, CCKAR, GPR75, FCHO1, SLC4A10, SPOCK1, SYT15B, RGS7, KLRC2, UNCX, H4C3, ITGB8, CPLX1, H3C15, MLLT11, PPIAL4G, NYAP1, PPP1R14A, TACR1, IRX1, MARCKSL1, KCNK10, GALNT9, ST8SIA5, SAMD13, MSMP, USP17L22, LIMK1, CD22, SYN2, MAPT, FAM184B, ATOH7, KCNIP4, SEPTIN3, C21orf91, COLGALT2, CREB5, COL4A5, UBASH3B, NPAS1, JAKMIP3, CDC14B, CTXN1, FAM241B, CYFIP2, MAGEE2, APBB2, KCNH4, ESS2, CACNA1A, TAS2R40, PCDHGA7, MAB21L3, PPP1R9A, TRHR, GSX1, HS6ST3, FOXD4L4, GRIN2B, OR10H1, RELL2, RTN4R, PMIS2, FAM222A, RTKN, CLIP3, CCDC88A, CLASP2, ADCYAP1, UBR1, MTCL2, OR14J1, FAM171B, PALS2, BEST1, EXPH5, SDC3, GPRIN3, PKD2L1, ZNF302, CNTN6, PNMA2, SRP68, PLPPR4, PROX1, CCDC85A, STMN2, TCF4, KCNAB2, PLCXD2, IGDCC3, PCDHGB1, SSTR4, TAF11L5, PDXK, LAMP5, ROBO2, WIPF3, ZFHX3, SV2C, SGSM1, QRFPR, KALRN, CREG2, HES4, STXBP5L, CGREF1, IFNA13, BTBD17, TIAM2, FIMP1, CAPN3, TIGD3, GOLGA7B, DPP10, KCNA2, HSP90AA1, ATP6V1G2, MATK, CRB2, DCX, CACYBP, SHTN1, FIBCD1, GPR55, DPP6, RIMS1, STUM, NPBWR1, FOXD4L5, LRTM2, RNASE10, ELAVL3, MRO, ANO4, MYH15, GRIN3B, GLB1L3, MC3R, ETV3L, H2AC17, SYT2, FAM163A, SIRPA, NPB, EN2, FAIM2, GPR139, HMSD, MAP4K4, NSMF, DAGLA, HIP1, GABRE, KCNS2, SLC5A7, H3C12, LRRC3B, DLG2, AHCYL1, MCHR1, DOCK3, NPTXR, H2BC17, RHBDL1, LMO3, GRM4, NACC2, H2AC13, WNT10B, PNMA8B, NUDT11, NLGN4X, SERP2, TRIM59, RGS6, SGK3, CLEC19A, SIGLEC8, PCDHGC3, MEGF10, PCDHA8, SLC16A8, CYP26B1, CADM4, PAIP2B, JAKMIP1, PIANP, ITM2C, DRP2, LDLRAD4, GALNTL6, KLHL32, ICOSLG, SLC18A2, SYTL5, KLK6, RGMA, CCDC85C, RANBP3L, LRRTM3, FNDC10, CX3CR1, DMBX1, RASL10B, PLPPR1, RIMS4, GRIFIN, ADRA1A, PLK5, GPR37L1, PNMA6A, CHRNB2, RPE65, KCNA6, FGF20, C1QTNF4, SLC5A11, SMIM18, LOC128071544, HOMER1, SELENOW, NPAP1, OR5AS1, MRAP2, TBC1D12, PCDHGC5, NCAM2, AJM1, ARPP21, NRXN3, SYT4, GPR62, ADORA2A, KCNG1, GDA, NWD2, DUX4, ZNF804B, EDIL3, GAP43, GNG7, NCDN, LRP2, OR2AK2, DNAJA4, SERTM1, CNMD, GPR21, CENPVL2, SNPH, GRIK3, AMER3, STK32A, C7orf57, DDAH1, FOXB2, GJB1, NKX2-8, KIAA0930, PACC1, KCNQ4, CLEC2L, WNT7A, BSX, GSTM1, PARD6A, L1CAM, GAS7, FBXW7, KCNB2, PRKCG, PHYHIP, STIP1, SLC9A7, ZNF365, ZNF157, DTX1, OR6Y1, DNAJA1, PTPN5, PCDHA1, CPHXL2, DSEL, CHST2, SCRG1, THRA, LYPD6, FAM86B1, SH3GL2, IQSEC3, CPNE6, PCDHA9, CFAP157, OPHN1, NPIPB12, TCEAL7, NETO2, LOC128092248, PLEKHD1, NTN1, PHLDB1, NGB, CLDN11, ADRB3, NKAIN2, GABBR2, ATP6V0E2, PDE7B, LHCGR, ASTN1, FAM135B, SHANK1, IGSF8, SCN2B, TAF11L10, GABRG3, TACR3, PRELID3A, TMEM215, BARHL2, SALL2, TRPM2, SLC32A1, KIFC2, MOB3B, ZNF708, TAS2R3, TENM1, NPC1, ESPNL, MAP1S, SLC38A8, CCDC184, WDPCP, SRGAP3, TMIE, COL9A3, TMEM178A, EFNB3, PGM2L1, SLC12A5, SLC6A11, H2BC13, THSD7B, H2AC7, PYDC2, CTXND1, TLL2, SLCO1A2, ANKRD36, GLRA2, PRUNE2, LRRC4B, FREM3, ZNF804A, LRRC53, ADAP1, ZNF536, ANKRD33B, COBL, SCN1A, UBA3, C1QL3, HEPN1, KCNK4, RANBP17, CASP8AP2, SEC14L5, IPO13, FMN1, FRMD4B, HS3ST4, LY6H, RADIL, TMPRSS5, PSD2, GPR3, CDYL2, CFAP65, FEZF1, LRRN1, MAG, KIF5C, NRSN2, TAS2R30, MCF2L2, ZNF652, C2orf80, NAV2, STON2, SLC24A3, CTNND2, VSNL1, TRIM9, C1orf198, FAM167A, LOC128092249, OR1F1, GABRG1, PTPRR, TMEM74, PTPDC1, NAV3, DEAF1, LRAT, ZBTB37, ST6GAL2, FAM246A, H4C13, SEMA5B, NAGPA, TAS2R4, DNAH5, CST3, CHRM3, ATP9A, PRKCE, CAMK2B, IL12RB2, OR10AD1, GRIK4, CDH12, OR52I1, GABRB2, SLC9C2, FAM184A, GRID2IP, KBTBD11, KIF3A, DNAH10, FAM240A, HPCAL4, NKD1, POMK, SBK1, PCDHGB3, H4C2, STEAP1B, PCDHGA5, RPAP2, CLU, SLC9A5, ADCY5, QKI, NRN1, ZNF442, RAB6C, ANKRD36C, KCNS1, PCDHA2, GAB2, KLHL3, PKIB, GSG1L2, APLN, NCS1, HDAC11, GRIN2C, SLC8A2, KCTD13, ZIC3, SORCS1, RGS12, ASTN2, CELF3, SLITRK5, ARRDC4, KRT222, SYNE1, SEMA3B, PRLHR, TP53INP2, PPP2R2C, DRD3, ZFPM2, P2RX2, FRRS1L, PKP4, NPPC, H4C5, AJAP1, TRIM41, SEPTIN5, ABHD8, ANKIB1, SHISAL1, OR2L3, GNG3, ARHGAP23, ATP1A2, AIF1L, YPEL4, FAT2, B4GAT1, ZIC4, CBARP, OR10H5, GRP, SLC1A4, TFAP2E, FAM171A1, CEND1, DLX2, ST6GALNAC5, KIF26B, ZFHX2, EPHB6, FEV, MYO5A, PCDH9, PASK, OLFM2, CABLES1, LOC128071547, SHROOM4, GRM2, C2CD4C, AMZ1, NRIP3, IQCJ-SCHIP1, NMS, PRSS53, TMEM200C, SCGB1C1, PTX4, RIMS3, NRG4, SYT17, ELP4, RGS11, SEMA6B, FOXD4L6, CCNI2, GRID1, MAPK11, SOX1, LYNX1, AP3B2, SHISA9, SLC35F1, GNG4, BHLHE23, MAP1A, LANCL1, KIF21B, HSPH1, GUCY1A2, TSPAN5, HRNR, OLIG1, LACC1, OR5A1, NIPAL4, HCRTR2, HS6ST2, VSTM2L, CDK19, CLVS1, SPDYE17, SCN8A, CLDN6, PAX3, SERPINI1, IBSP, PMCH, RADX, ZDHHC14, GABRA6, HHIP, BCL11A, ERBIN, RHBDD2, KCNK1, CCDC175, EPHB1, NEFM, TSPYL4, ALK, IQCJ, PCDHA7, PCYT1B, EPOP, CFAP52, ARSF, SNN, FGF14, LRP1B, ASPA, WSCD1, CORT, TBC1D30, C10orf90, NDRG2, FRMPD2, BLID, CPNE5, DCDC1, PCDHA4, RXFP3, COL26A1, CABP7, SMCO2, OR2H2, CPT1C, UNC5C, PCDHGA1, SECISBP2L, MEPE, HSPA2, DLX1, DNM3, CHD7, ST8SIA6, LINC02210-CRHR1, PREX2, FRAS1, C1orf216, SHISA7, CD8B2, PDE10A, OR2L8, ICAM5, FZD9, H4C12, PANO1, KCNK9, PREX1, COL9A2, SPOCD1, PANX2, PCDH7, ATP10B, NGEF, HMBOX1, RORB, LRRC7, FRMPD3, C1QL1, ZBTB20, NMBR, SERPINE3, S1PR5, GLDN, GCSAML, KIAA0408, TREM2, KANTR, GPR143, CDH23, PCDHA6, MYRIP, H3C4, TUBB4A, FBXO44, GPC5, NTRK3, GNRH2, DOCK4, ADGRB1, DRD5, ANLN, HHIPL1, HAP1, PCDHA3, NRCAM, GRM3, GLIS3, NODAL, GAL3ST3, ZCCHC18, ATG4C, MINAR1, ARFGEF3, FOXJ1, TRAK2, OCM, CALM3, KIAA1328, SLC6A4, CLEC3A, NKX2-2, CLDN9, EHD3, ARNT2, NRIP2, FOXD4L3, USP45, RTP1, HIPK2, GPR12, KCNN2, CPNE2, GALNT17, CPLX2, DLX6, CHST10, PPP3CA
Column: 41467_2024_50725_MOESM14_ESM.xlsx-Brain_cortex-Brain-specific

Genes (278): ENG, MYBPHL, MYL7, SCARA5, FBLN2, FHOD3, RAB33A, COXFA4, GRIN2C, RILPL1, HRH2, LOC128706666, NDUFA3, IRX4, CRIP3, ADAMTS7, SMIM1, NCAM1, CDH19, MYPN, SCN5A, NDUFA8, KRABD3, COX5B, DPYSL4, C1QTNF1, RCAN2, NIBAN1, ADAMTSL2, NTN1, SHISA3, CYGB, PAM, NGF, TMEM178B, RABGAP1L, NES, UQCRHL, PLAC9, SOX18, ENAM, LMOD3, TCF15, LDHB, NDUFAB1, MYZAP, HEY2, NALF2, ASB10, APOBEC2, PCOLCE2, RETREG1, GJA5, SLC25A30, TRDN, ZFP57, OXCT1, TANGO2, COX5A, ADCY5, TNNI3K, RBPMS2, FOXC2, RNF207, ATP1A3, DIRAS1, DKK3, OTOGL, MYO18B, HADHB, ADGRD1, PLCXD3, PPP1R3G, NHERF2, TRAK1, TUBA8, NEK7, FAM180A, CRLF1, ITGB1BP2, CDH2, PDCD1, DECR1, PPP1R13L, USP28, KLHL7, TMT1B, LYNX1, NDRG4, PDHA1, NEBL, BGN, OGDH, SLC41A1, FILIP1, SCN2B, FRMD3, CSRP3, MZT2A, MCRIP2, B3GALNT1, SLC2A4, MTUS2, IRX6, PPP1R12B, POPDC3, PI16, XIRP2, CCDC141, RYR2, CHCHD10, THBS4, MYH6, SSTR5, LRRC10, TBX20, PROB1, CPNE5, LSMEM2, ACO2, HAND1, SGSM1, ASAH1, FITM2, CIB2, S100A1, GP1BB, LDHD, DAND5, FGF18, CLIC5, INSYN1, LRRC39, PDE3A, CACNA1C, NPPA, GALNT17, TECRL, RNF103-CHMP3, FPGT-TNNI3K, CRYM, MPP3, EIF1AY, TACC2, RAB9B, ANKRD1, NAV2, SLC27A6, PXDNL, ASPN, DCUN1D2, ASB15, ABRA, LPL, MPC1, ASPG, SSUH2, GRIP2, SBK3, EIF1B, BCO2, B3GALT2, ST8SIA2, DHRS9, CTAG2, GCOM1, KCNJ8, HTRA3, CASQ2, PRKAA2, MYL3, SMAD6, TLL2, C14orf180, TSPAN9, SORBS2, CRIP2, TTN, GPR3, RILP, TNNT2, NRTN, FRY, MRAS, AKAP6, CSDC2, SLC16A7, PTGDS, UQCRQ, STAT4, BMP10, MASP1, GPR22, MT1HL1, F8, CORIN, LMAN1L, ATP5MC3, KLHL31, MDH1, GPR17, EXOC6B, TMEM71, CHRM2, SDHA, GLP1R, PRKAG2, GJA3, ANKRD9, BZW2, CYP2J2, SH3RF2, GSN, NKX2-5, TCF24, CDH13, TNNI3, MYOZ2, JPH2, LRRC49, TNFRSF4, FGF12, SYNDIG1, GALNT16, NMNAT2, C17orf107, TPM1, CLGN, KLHL38, MYBPC3, AQP7, SLC8A1, PPFIA4, SLC12A7, MFN2, PPP1R14C, SGCD, MYL4, DES, NUDT8, PLA2G5, RBM20, POPDC1, UQCR11, PKP2, VSTM2L, BSG, NPPB, WNK2, CRYAB, CAMK2D, DDO, POPDC2, HACD1, FLNC, TSPAN18, ADRB1, PPP1R1C, GADD45G, COLQ, P2RX3, CDK18, NDUFS1, KCNIP2, EGLN3, MEOX1, TMEM143, TBX5, ECH1, PPM1K, KBTBD12, COMP, LMO7, LOC102723475, DOK7, TMEM88, GATA4, ACTC1
Column: 41467_2024_50725_MOESM14_ESM.xlsx-Heart_leftventricle-Heart-specific

Paper: PMC11284234
